Paper: PMC13635151
Source: Rummagene, which extracts columns of genes from supplementary tables. Genes are given as human symbols even where the study used another organism, and not in the table's order.

Column: Supplementary_file_1.docx-5-Code
Genes (5): IL4, IL1A, IL3, IL2, IL5

Column: Supplementary_file_1.docx-8-Variable
Genes (6): SMC5, SMC1A, SMC2, SMC4, SMC3, SMC6
